Paper: PMC5840170
Gene lists read by software from the paper's tables and supplementary files (Rummagene). Names were converted to human gene symbols, whatever the organism studied; row order is not kept.

Column: fmicb-09-00174.nxml--Human_name
Caption: glossary of Cdv proteins and their relation to the eukaryotic ESCRT proteins in Table **1**  Glossary of ESCRT and Cdv proteins–ALIXTSG101VPS28VPS37A,B,C,DMVB12A,B UBAP1EAP30EAP20EAP45CHMP1A,BCHMP2A,BCHMP3IST1CHMP4A,B,CCHMP5CHMP6CHMP7VPS4A,BLIP5
Genes (12): CHMP3 CHMP5 CHMP6 CHMP7 IST1 PDCD6IP SNF8 TSG101 VPS25 VPS28 VPS36 VTA1
